Paper: PMC5762310
Source: Rummagene, which extracts columns of genes from supplementary tables. Genes are given as human symbols even where the study used another organism, and not in the table's order.

Column: oncotarget-08-111119-s004.docx-0-gene
Caption: ≥3-year compared to the disease duration ≤1-year. A total of 277 genes were identified (**Supplementary Table 4**)
Genes (18): ADAM8 AMPD1 ASPM ASTN1 ATP6V0A4 C1orf167 CHD1L CPN1 EMC1 FRRS1 HKDC1 NEU3 OTC PPARGC1B PRTFDC1 SAA1 SLCO1B3 ST14

Column: oncotarget-08-111119-s004.docx-1-gene
Caption: ≥3-year compared to the disease duration ≤1-year. A total of 277 genes were identified (**Supplementary Table 4**)
Genes (13): CNGB1 FOXN1 GTF3C1 HYDIN MYH1 MYH3 PPP4R4 RASGRF1 RPGRIP1 SLC12A1 TAS1R1 TFAP2E THBS1

Column: oncotarget-08-111119-s004.docx-2-gene
Caption: ≥3-year compared to the disease duration ≤1-year. A total of 277 genes were identified (**Supplementary Table 4**)
Genes (11): ABCA6 CNDP2 FBN3 FOXN1 KIZ MUC16 PLCG1 RYR1 SGCA TTLL6 UNC13D

Column: oncotarget-08-111119-s004.docx-3-gene
Caption: ≥3-year compared to the disease duration ≤1-year. A total of 277 genes were identified (**Supplementary Table 4**)
Genes (10): ABCG1 ANXA4 DYSF INPP5J KIAA2012 LRP2 PLCG1 SLC5A4 TPTE TTN

Column: oncotarget-08-111119-s004.docx-4-gene
Caption: ≥3-year compared to the disease duration ≤1-year. A total of 277 genes were identified (**Supplementary Table 4**)
Genes (12): BTNL9 CEP15 CNTN4 COL6A6 CP DYSF HTR3E LPCAT1 MAN2B2 SLC26A1 TET2 THBS2

Column: oncotarget-08-111119-s004.docx-5-gene
Caption: ≥3-year compared to the disease duration ≤1-year. A total of 277 genes were identified (**Supplementary Table 4**)
Genes (5): CUL9 FLNC MMUT RPL10A ZAN

Column: oncotarget-08-111119-s004.docx-6-gene
Caption: ≥3-year compared to the disease duration ≤1-year. A total of 277 genes were identified (**Supplementary Table 4**)
Genes (6): ABCA5 DNAH2 DSG1 SLC25A10 SMCHD1 UNC13D

Column: oncotarget-08-111119-s004.docx-7-gene
Caption: ≥3-year compared to the disease duration ≤1-year. A total of 277 genes were identified (**Supplementary Table 4**)
Genes (12): ATP9B CETN1 DCAF15 DOCK8 HIP1 HS2ST1 PKHD1L1 PPP4R1 RECQL4 SERPINB4 SERPINB5 SLC7A2

Column: oncotarget-08-111119-s004.docx-8-gene
Caption: ≥3-year compared to the disease duration ≤1-year. A total of 277 genes were identified (**Supplementary Table 4**)
Genes (15): ATXN7 BTBD10 CHCHD5 CREM GABRA4 GPSM2 IL3RA ITIH2 LRRC39 NPY4R NPY4R2 PLEKHA7 RPS25 SPAG17 WDR11

Column: oncotarget-08-111119-s004.docx-9-gene
Caption: ≥3-year compared to the disease duration ≤1-year. A total of 277 genes were identified (**Supplementary Table 4**)
Genes (24): ANO5 BRINP2 CASP9 CCDC73 CFAP45 CLCNKB DDB1 DNAJC16 EML3 GPR161 HJV IL18BP ITGA10 LCE5A LRRC56 MIIP MTA2 OR4A15 OR52N4 PANO1 POLR3GL SLAMF8 UNC93B1 VWCE

Column: oncotarget-08-111119-s004.docx-10-gene
Caption: ≥3-year compared to the disease duration ≤1-year. A total of 277 genes were identified (**Supplementary Table 4**)
Genes (17): C1orf35 CFAP73 COA6 DUSP16 EPHA8 FAAP20 FAM216A GCSAML H4C16 LAD1 LHX4 OR14C36 SETD1B SLC15A5 SYT14 TP53BP2 TROAP

Column: oncotarget-08-111119-s004.docx-11-gene
Caption: ≥3-year compared to the disease duration ≤1-year. A total of 277 genes were identified (**Supplementary Table 4**)
Genes (23): ARHGEF25 CATSPER4 CERS3 CFL2 EIF4B EME2 GOLGA8M GPR84 IDH3A LAT LRRK1 NR2C1 OR6C74 OR6C75 OR9K2 PTPRB RNF207 RORA SCN8A SERPINA10 SHISA9 TFCP2 TPSG1

Column: oncotarget-08-111119-s004.docx-12-gene
Caption: ≥3-year compared to the disease duration ≤1-year. A total of 277 genes were identified (**Supplementary Table 4**)
Genes (14): ABCC3 DRC7 HEATR9 IFT38 NAGPA NEK8 OSGIN1 PCGF2 PHAF1 PNMT SEPHS2 THOC6 USP10 ZBTB48

Column: oncotarget-08-111119-s004.docx-13-gene
Caption: ≥3-year compared to the disease duration ≤1-year. A total of 277 genes were identified (**Supplementary Table 4**)
Genes (15): AURKB CACNG5 FBL FDX2 GBP1 HOOK2 KIF1C NACA2 PLEKHG2 POU2F2 RPAP2 SCAMP4 SLC39A6 SUPT5H TMC8

Column: oncotarget-08-111119-s004.docx-14-gene
Caption: ≥3-year compared to the disease duration ≤1-year. A total of 277 genes were identified (**Supplementary Table 4**)
Genes (15): ALDH16A1 AZU1 BPIFB4 CARD8 CBLC CST9 KLK14 KLK15 OR7G3 PRR36 PSG8 SLC1A5 TARM1 XAB2 ZNF530

Column: oncotarget-08-111119-s004.docx-15-gene
Caption: ≥3-year compared to the disease duration ≤1-year. A total of 277 genes were identified (**Supplementary Table 4**)
Genes (22): ABCB11 ADRA1D ATP9A BACE2 BPIFB4 CAPN14 DDTL DNAJC28 GPR155 LCLAT1 MRPL40 PRPF40A SLC12A5 SNTA1 SP110 TFCP2L1 TMEM237 UPB1 WDR33 WFDC8 ZBTB21 ZSWIM1

Column: oncotarget-08-111119-s004.docx-16-gene
Caption: ≥3-year compared to the disease duration ≤1-year. A total of 277 genes were identified (**Supplementary Table 4**)
Genes (19): ABI3BP ALS2CL ANKRD36B CAPN14 CASR CCDC54 CDKN2AIP CWH43 ELMOD2 FAM3D FBXO45 FRYL KCNIP4 LAMP3 MTIF2 RABL3 TASOR TMPRSS7 TOPBP1

Column: oncotarget-08-111119-s004.docx-17-gene
Caption: ≥3-year compared to the disease duration ≤1-year. A total of 277 genes were identified (**Supplementary Table 4**)
Genes (17): BTN3A1 C6orf136 CWH43 GABRP MDC1 NMUR2 PGBD1 PI16 POC5 PPP1R10 SEPTIN11 SYCP2L TMPRSS11B UGT2B11 VTA1 VWA7 WHR1

Column: oncotarget-08-111119-s004.docx-18-gene
Caption: ≥3-year compared to the disease duration ≤1-year. A total of 277 genes were identified (**Supplementary Table 4**)
Genes (22): ALG2 ATP6V0D2 CDH17 CREB5 ENPP5 EPHB6 FOXP3 FTHL17 GJB7 GOT1L1 HEMGN IPPK IRF4 MKRN1 MLANA NEK6 OGFRL1 RAB19 RNF32 TBL2 TFR2 VPS37A

Column: oncotarget-08-111119-s003.docx-0-gene
Caption: The variant list for all groups can be found in **Supplementary Table 3**
Genes (39): ADAM8 ALDH3B1 ARHGEF10L ASCL3 ASTN1 ATL3 ATP1A4 CHAT CHD1L COL11A1 CPN1 CWF19L1 DDIAS DIXDC1 DNHD1 FRRS1 GJD4 HEPHL1 LAMC1 MYO7A NEU3 NIT1 OR5AK2 OTC OXCT1 PGAM2 PRCP PRTFDC1 PTDSS2 ROBO3 S100A10 SAA1 SORL1 TAS1R3 TBXT TCF7L2 TF TRPM5 VWA5A

Column: oncotarget-08-111119-s003.docx-0-gene_1; oncotarget-08-111119-s003.docx-0-gene_2
Caption: The variant list for all groups can be found in **Supplementary Table 3**
Genes (116): ABCA5 ABCA6 ADAM8 ADAT1 AHDC1 ALDH3B1 ANKS1B APOH ARHGEF10L ASCL3 ASPM ASTN1 ATL3 ATP1A4 ATP2C2 ATP9B B9D1 C16orf96 CETN1 CFAP57 CHAT CHD1L CHD5 CHIT1 CNGB1 COL11A1 CPN1 CWF19L1 DAOA DCAF15 DCT DDIAS DHX33 DIXDC1 DLGAP3 DNAH2 DNALI1 DNHD1 DPP8 DSG1 DUOX2 DUSP16 EMC1 FOXN1 FRRS1 GALC GJB4 GJD4 GPRC5B GTF3C1 HAP1 HEPHL1 HS2ST1 HSPG2 JKAMP KRT10 KRT5 KRT75 LACTBL1 LAMC1 LBR LMO7 LRTM3 MYH2 MYH3 MYO7A NEU3 NGB NIT1 NOTCH3 OR5AK2 OTC OXCT1 PGAM2 PGAP6 PHF12 PLXNC1 POLG PPP4R1 PRCP PRTFDC1 PTDSS2 RAP1GAP RASGRF1 ROBO3 RPGRIP1 S100A10 SAA1 SERPINB4 SERPINB5 SETD1B SLC12A1 SLC25A10 SMARCE1 SMCHD1 SORL1 SSBP3 SYNJ1 SYNM TAS1R1 TAS1R3 TBXT TCF7L2 TEFM TF TFAP2E THBS1 TRIM16 TRPM5 TRPV3 TTLL6 TXNDC17 UNC13D VWA5A WDR64 WNT9A

Column: oncotarget-08-111119-s003.docx-0-gene_3
Caption: The variant list for all groups can be found in **Supplementary Table 3**
Genes (133): ABCA5 ABCA6 ACTR5 ADAM8 ADAT1 AHDC1 ALDH3B1 ANKS1B APOH ARHGEF10L ASCL3 ASPM ASTN1 ATL3 ATP1A4 ATP2C2 ATP9B B9D1 C16orf96 C20orf173 CETN1 CFAP57 CHAT CHD1L CHD5 CHD6 CHIT1 CNGB1 COL11A1 CPN1 CST11 CWF19L1 DAOA DCAF15 DCT DDIAS DDX18 DHX33 DIXDC1 DLGAP3 DNAH2 DNALI1 DNHD1 DPP8 DSG1 DUOX2 DUSP16 EMC1 FBN3 FOXN1 FRRS1 GALC GIPR GJB4 GJD4 GPRC5B GTF3C1 HAP1 HEPHL1 HS2ST1 HSPG2 JKAMP KLK6 KRT10 KRT5 KRT75 LACTBL1 LAMC1 LBR LMO7 LPIN3 LRTM3 MEIOSIN MUC16 MYH2 MYH3 MYO7A NEU3 NGB NIT1 NMS NOTCH3 OR5AK2 OTC OXCT1 PGAM2 PGAP6 PHF12 PLCG1 PLXNC1 POLG PPP4R1 PRCP PRTFDC1 PTDSS2 RAP1GAP RASGRF1 RINL ROBO3 RPGRIP1 S100A10 SAA1 SERPINB4 SERPINB5 SETD1B SLC12A1 SLC25A10 SLC44A3 SLC66A3 SMARCE1 SMCHD1 SORL1 SSBP3 SYNJ1 SYNM TAS1R1 TAS1R3 TCF7L2 TEFM TF TFAP2E THBS1 TRIM16 TRPM5 TRPV3 TTLL6 TXNDC17 UNC13D VWA5A WDR64 WNT9A ZMYND8 ZNF234

Column: oncotarget-08-111119-s003.docx-0-LR
Caption: The variant list for all groups can be found in **Supplementary Table 3**
Genes (97): ABCA5 ABCA6 ACTR5 ADAT1 AHDC1 ANKS1B APOH ASPM ATP2C2 ATP9B B9D1 C16orf96 C20orf173 CETN1 CFAP57 CHD5 CHD6 CHIT1 CNGB1 CST11 DAOA DCAF15 DCT DDX18 DHX33 DLGAP3 DNAH2 DNALI1 DPP8 DSG1 DUOX2 DUSP16 EMC1 FBN3 FOXN1 GALC GIPR GJB4 GPRC5B GTF3C1 HAP1 HEPHL1 HS2ST1 HSPG2 JKAMP KLK6 KRT10 KRT5 KRT75 LACTBL1 LBR LMO7 LPIN3 LRTM3 MEIOSIN MUC16 MYH2 MYH3 NGB NMS NOTCH3 PGAP6 PHF12 PLCG1 PLXNC1 POLG PPP4R1 RAP1GAP RASGRF1 RINL RPGRIP1 SERPINB4 SERPINB5 SETD1B SLC12A1 SLC25A10 SLC44A3 SLC66A3 SMARCE1 SMCHD1 SSBP3 SYNJ1 SYNM TAS1R1 TBXT TEFM TFAP2E THBS1 TRIM16 TRPV3 TTLL6 TXNDC17 UNC13D WDR64 WNT9A ZMYND8 ZNF234

Column: oncotarget-08-111119-s003.docx-0-LR_1
Caption: The variant list for all groups can be found in **Supplementary Table 3**
Genes (21): ACTR5 C20orf173 CHD6 CST11 DDX18 FBN3 GIPR KLK6 LPIN3 MEIOSIN MUC16 NMS NOTCH3 PLCG1 RINL SLC44A3 SLC66A3 SYNJ1 TBXT ZMYND8 ZNF234

Column: oncotarget-08-111119-s005.docx-0-Unnamed_0
Caption: literatures yet. As nowadays most RA-associated polymorphisms identified by GWASs are in non-coding region (**Supplementary Table 6**)
Genes (35): PTPN11 PTPN2 PTPN22 RAD51B RAG1 RAG2 RASGRP1 RBPJ RCAN1 REL RNASEH2B RTKN2 RUNX1 SALL3 SFTPD SH2B3 SMIM21 SPRED2 STAT4 SYNGR1 TAGAP TEC TNFAIP3 TNFRSF14 TNFRSF9 TRAF6 TRHDE TXNDC11 TYK2 UBASH3A UBE2L3 WDFY4 YDJC ZNF438 ZNF774

Column: oncotarget-08-111119-s005.docx-0-Gene
Caption: literatures yet. As nowadays most RA-associated polymorphisms identified by GWASs are in non-coding region (**Supplementary Table 6**)
Genes (142): ABHD6 ACOXL ADGRA3 AFF3 AHNAK2 AIRE ANAPC4 ANKRD55 ANXA3 APOM ARAP1 ARHGEF3 ARID5B ARL15 ATG5 ATM B3GNT2 BATF BLK BTNL2 C1QBP C5 CASP8 CASTOR1 CCL19 CCL21 CCR6 CD2 CD226 CD244 CD247 CD40 CD5 CD83 CDK2 CDK4 CDK5RAP2 CDK6 CEP57 CFLAR CLNK CLYBL COG6 CSF2 CSF3 CTLA4 CXCR5 DNASE1L3 DPP4 EOMES ETS1 ETV7 FADS1 FADS2 FADS3 FAM124A FCGR2A FCRL3 FLI1 GATA3 GCH1 GMCL2 GRHL2 GRM5 HLA-B HLA-C HLA-DQA1 HLA-DQA2 HLA-DQB1 IKZF3 IL2 IL20RB IL21 IL2RA IL2RB IL3 IL6R IL6ST INPP5B IRAK1 IRF4 IRF5 IRF8 JAZF1 KCNIP4 KIF5A LBH MACIR MED1 MICA MMEL1 MTF1 NFKBIE OLIG3 P2RY10 PADI4 PDE2A PIP4K2C PLCL2 PLD4 POU3F1 PPIL4 PRKCB PRKCH PRKCQ PTPN11 PTPN2 PTPN22 RAD51B RAG1 RAG2 RASGRP1 RBPJ RCAN1 REL RNASEH2B RTKN2 RUNX1 SALL3 SFTPD SH2B3 SMIM20 SMIM21 SPRED2 STAT4 SYNGR1 TAGAP TEC TNFAIP3 TNFRSF14 TNFRSF9 TRAF6 TRHDE TSBP1 TXNDC11 TYK2 UBASH3A UBE2L3 WDFY4 YDJC ZNF438 ZNF774

Column: oncotarget-08-111119-s005.docx-0-SNP
Caption: literatures yet. As nowadays most RA-associated polymorphisms identified by GWASs are in non-coding region (**Supplementary Table 6**)
Genes (111): ADGRA3 CASTOR1 CD247 CD40 CD5 CD83 CDK2 CDK4 CDK5RAP2 CDK6 CEP57 CFLAR CLNK CLYBL COG6 CSF2 CSF3 CTLA4 CXCR5 DNASE1L3 DPP4 EOMES ETS1 ETV7 FADS1 FADS2 FADS3 FAM124A FCGR2A FCRL3 FLI1 GATA3 GCH1 GMCL2 GRHL2 GRM5 HLA-B HLA-C HLA-DQA1 HLA-DQA2 HLA-DQB1 IKZF3 IL2 IL20RB IL21 IL2RA IL2RB IL3 IL6R IL6ST INPP5B IRAK1 IRF4 IRF5 IRF8 JAZF1 KCNIP4 KIF5A LBH MED1 MICA MMEL1 MTF1 NFKBIE OLIG3 P2RY10 PADI4 PDE2A PIP4K2C PLCL2 PLD4 POU3F1 PPIL4 PRKCB PRKCH PRKCQ PTPN11 PTPN2 PTPN22 RAD51B RAG1 RAG2 RASGRP1 RBPJ RCAN1 REL RNASEH2B RTKN2 RUNX1 SALL3 SFTPD SH2B3 SMIM21 SPRED2 STAT4 SYNGR1 TAGAP TEC TNFAIP3 TNFRSF14 TNFRSF9 TRAF6 TRHDE TXNDC11 TYK2 UBASH3A UBE2L3 WDFY4 YDJC ZNF438 ZNF774

Column: oncotarget-08-111119-s005.docx-0-SNP_1
Caption: literatures yet. As nowadays most RA-associated polymorphisms identified by GWASs are in non-coding region (**Supplementary Table 6**)
Genes (94): ADGRA3 CASTOR1 DNASE1L3 DPP4 EOMES ETS1 ETV7 FADS1 FADS2 FADS3 FAM124A FCGR2A FCRL3 FLI1 GATA3 GCH1 GMCL2 GRHL2 GRM5 HLA-B HLA-C HLA-DQA1 HLA-DQA2 HLA-DQB1 IKZF3 IL2 IL20RB IL21 IL2RA IL2RB IL3 IL6R IL6ST INPP5B IRAK1 IRF4 IRF5 IRF8 JAZF1 KCNIP4 KIF5A LBH MED1 MICA MMEL1 MTF1 NFKBIE OLIG3 P2RY10 PADI4 PDE2A PIP4K2C PLCL2 PLD4 POU3F1 PPIL4 PRKCB PRKCH PRKCQ PTPN11 PTPN2 PTPN22 RAD51B RAG1 RAG2 RASGRP1 RBPJ RCAN1 REL RNASEH2B RTKN2 RUNX1 SALL3 SFTPD SH2B3 SMIM21 SPRED2 STAT4 SYNGR1 TAGAP TEC TNFAIP3 TNFRSF14 TNFRSF9 TRAF6 TRHDE TXNDC11 TYK2 UBASH3A UBE2L3 WDFY4 YDJC ZNF438 ZNF774

Column: oncotarget-08-111119-s005.docx-0-SNP_2
Caption: literatures yet. As nowadays most RA-associated polymorphisms identified by GWASs are in non-coding region (**Supplementary Table 6**)
Genes (75): ADGRA3 CASTOR1 DNASE1L3 DPP4 EOMES ETS1 ETV7 FADS1 FADS2 FADS3 FAM124A FCGR2A FCRL3 FLI1 GATA3 GCH1 GMCL2 GRHL2 GRM5 HLA-C KCNIP4 KIF5A LBH MED1 MICA MMEL1 MTF1 NFKBIE OLIG3 P2RY10 PADI4 PDE2A PIP4K2C PLCL2 PLD4 POU3F1 PPIL4 PRKCB PRKCH PRKCQ PTPN11 PTPN2 PTPN22 RAD51B RAG1 RAG2 RASGRP1 RBPJ RCAN1 REL RNASEH2B RTKN2 RUNX1 SALL3 SFTPD SH2B3 SMIM21 SPRED2 STAT4 SYNGR1 TAGAP TEC TNFAIP3 TNFRSF14 TNFRSF9 TRAF6 TRHDE TXNDC11 TYK2 UBASH3A UBE2L3 WDFY4 YDJC ZNF438 ZNF774
